Source: Rummagene, which extracts columns of genes from supplementary tables. Genes are given as human symbols even where the study used another organism, and not in the table's order.

Genes (7): AGPS CDCA3 DCAF7 LCE2C PEX2 PEX6 TIMM9
Column: 8851124.f2.pdf-0-AEBP2

Paper: PMC11338665
